Paper: PMC11927877
Gene lists read by software from the paper's tables and supplementary files (Rummagene). Names were converted to human gene symbols, whatever the organism studied; row order is not kept.

Column: pone.0319927.s002.docx-0-Sample_no
Genes (16): RPS15, RPS19, RPS26, RPS13, PSMD1, RPS25, RPS28, RPS23, RPS17, RPS20, RPS24, RPS27, RPS16, RPS5, RPS18, RPS21
